Paper: PMC8292482 (part 2 of 4)
Source: Rummagene, which extracts columns of genes from supplementary tables. Genes are given as human symbols even where the study used another organism, and not in the table's order.

Column: 41598_2021_92993_MOESM3_ESM.xlsx-sTable3-Unnamed_53
Caption: for WLI included locomotion, behavior, nervous system development, neuron projection and neurogenesis (Supplementary Table **S3**)  Supplementary Table S3
Genes (50): CALN1 CDKN2B COL5A3 COLEC12 CPAP DDX39B DMC1 DNM3 DPY19L2 FASTKD1 FSCN1 FXN GABRB1 GIMD1 IL17RA IQGAP2 KCNN4 KIF3B KTN1 LATS1 LPAR3 LYN MADD MAST2 MITF MKKS MMS19 MTHFD1L MYO16 NAV3 NEGR1 NOS1 NTRK3 NYAP2 PCSK5 PDE6G PDPK1 PLD1 PLEKHA7 PLXNA4 PTPRZ1 RB1 RHOD S1PR1 SCFD1 SCN2B SNAP25 SRGAP3 SSH2 SYNPO2

Column: 41598_2021_92993_MOESM3_ESM.xlsx-sTable3-Unnamed_54
Caption: for WLI included locomotion, behavior, nervous system development, neuron projection and neurogenesis (Supplementary Table **S3**)  Supplementary Table S3
Genes (51): CAP1 CEP57 CFAP44 COX10 DMRT1 DNAH1 DPY19L2 DUSP10 FER GAB1 GABRB1 GABRB3 GCNT2 GLI3 GLUL IL24 KCNJ2 KIF3B LAMC1 LHX2 LRFN5 MADD MAGI2 MKKS MKNK2 MTHFS MTMR2 MYH4 MYT1L NEDD9 NFIB NTRK3 NYAP2 PARD3 PDE4D PDLIM5 PHLPP2 PLEK PLXNA4 PRKCZ RAB13 RB1 RERE RHOJ SCARB1 SCN8A SH3RF1 SSH2 STK39 TBCK THRB

Column: 41598_2021_92993_MOESM3_ESM.xlsx-sTable3-Unnamed_55
Caption: for WLI included locomotion, behavior, nervous system development, neuron projection and neurogenesis (Supplementary Table **S3**)  Supplementary Table S3
Genes (53): CAPN8 CEP78 CHD4 CHST11 CTSZ CUBN DNAAF1 DNAH11 DUSP10 DYNC2H1 FH GABRB1 GDF15 GLI3 GLUL IRS1 KIF3B LIMD1 LRP1 LRRN3 MAGI2 MCTP1 MKNK2 MTHFD1L MYH4 MYL6B MYOCD NAV2 NCS1 NLGN1 NOX4 NYAP2 ODF2L OPRM1 PARVA PITPNB PLEKHA7 PLXNA4 PRKCB PRKCQ PRKCZ PTK7 RAB8A RERE RHOD RRAS2 SCN1A SLC11A2 SLC29A3 STK39 STX4 TTC8 UCHL1

Column: 41598_2021_92993_MOESM3_ESM.xlsx-sTable3-Unnamed_56
Caption: for WLI included locomotion, behavior, nervous system development, neuron projection and neurogenesis (Supplementary Table **S3**)  Supplementary Table S3
Genes (52): CASD1 CFAP44 CIDEA CLASP1 CUX1 DNAH6 DNER DYNC2H1 DYSF FIS1 GABRB3 GHR GLUL GPR83 GRIP1 IARS2 KCNE2 KLHL21 LAMC1 LIMK1 LRP1 LYN MAGI2 MAP7 MPDZ MTHFD1L MTHFS MYO10 NAV3 NOS1 NRXN2 NTRK3 ODF2L PARVA PBX3 PCSK5 PLD3 PLXNA4 PRKCZ PROM1 PSTPIP1 PTPRD RABEPK RHOJ ROR1 S1PR1 SCN2B SLC1A3 SPEF2 STX4 SYNPO2 WFS1

Column: 41598_2021_92993_MOESM3_ESM.xlsx-sTable3-Unnamed_57
Caption: for WLI included locomotion, behavior, nervous system development, neuron projection and neurogenesis (Supplementary Table **S3**)  Supplementary Table S3
Genes (51): CCT7 CHD9 CLASP2 CLEC16A DAAM1 DAB2IP DNM3 DPF3 DYSF EDEM2 FSHR GLUL GPAM GPR83 GRIP1 IGF1 IQGAP2 KCNH3 LMX1A LYN MCF2 MEOX2 MPDZ MTF2 MTHFS MYH4 MYO16 NCS1 NEDD9 NTRK3 NYAP2 PARD3 PARVA PDE4D PDLIM5 PICALM PRKCQ PTEN PTK7 PTPRD PTPRZ1 RAB13 RIC1 RORB RTN4RL1 SCN8A SLC38A3 SLC8B1 ST3GAL1 SYNPO2 TRIP6

Column: 41598_2021_92993_MOESM3_ESM.xlsx-sTable3-Unnamed_58
Caption: for WLI included locomotion, behavior, nervous system development, neuron projection and neurogenesis (Supplementary Table **S3**)  Supplementary Table S3
Genes (53): CDK5RAP2 CLASP1 CLCN5 CLEC7A DAB2IP DAPK1 DPY19L2 DTNB EFEMP1 ELOVL3 FSTL4 GRB14 GRIK1 GRIP1 GRM3 ITGA8 KCNH8 KCNJ2 LAMC1 LPAR3 MAP4K1 MAPK8 MCPH1 MGAT5 MTMR2 MYH4 MYO10 MYO1B NEDD4L NOX4 OPRM1 PAK5 PARVA PDGFC PDLIM5 PITX3 PLD1 PRKCZ PTPN13 PTPRD RAB14 RB1 RHOD RP9 RTN4RL1 SART3 SCARB1 SLC11A2 SORCS2 SRGAP3 ST6GALNAC3 TRIP6 XCL1

Column: 41598_2021_92993_MOESM3_ESM.xlsx-sTable3-Unnamed_59
Caption: for WLI included locomotion, behavior, nervous system development, neuron projection and neurogenesis (Supplementary Table **S3**)  Supplementary Table S3
Genes (51): CDKL5 CLEC16A CNKSR2 COG5 DCDC2 DTX1 DUSP10 ELN EMC2 FXN GRID2 GRIP1 GRM3 IFT80 JMJD1C KCNIP1 KIF3B LAMC1 LRP1 MAP7 MAPK8 MAST2 MEIS1 MITF MYO10 MYO16 MYO3B NAPB NAV3 NEGR1 NTRK3 PBX3 PCSK5 PDILT PDLIM5 PLD1 PLEK PROM1 PTPRD PTPRK PTPRZ1 RAB8A RERE S1PR1 SCFD1 SLC11A2 SLC1A3 SSH2 STX4 STXBP5 XCL1

Column: 41598_2021_92993_MOESM3_ESM.xlsx-sTable3-Unnamed_60
Caption: for WLI included locomotion, behavior, nervous system development, neuron projection and neurogenesis (Supplementary Table **S3**)  Supplementary Table S3
Genes (49): CDKN2B CNTN6 COX10 DGKI DHFR DYNC2H1 DYRK1B EMID1 EMX1 GABRB1 GRM1 GRM3 IFT80 IQGAP2 KCNJ2 LAMC1 LRP1 MAST2 MCF2 MCF2L MITF MKKS MPDZ MYO16 MYO1B NCS1 NEDD9 NLRC5 NTRK3 PARD3 PDE4D PDPK1 PICALM PLEK PLXNA4 PTEN PTPRN2 RB1 RBFOX1 RHOD ROR1 SHANK2 SLC11A2 SLC1A3 SLC38A3 SMOC1 STK39 SULF2 TENM2

Column: 41598_2021_92993_MOESM3_ESM.xlsx-sTable3-Unnamed_61
Caption: for WLI included locomotion, behavior, nervous system development, neuron projection and neurogenesis (Supplementary Table **S3**)  Supplementary Table S3
Genes (51): CEP57 CNTN5 COL14A1 CPE DLGAP1 DYSF EBF1 ENKUR EPHA4 GABRG3 GRM6 HTR4 IQGAP2 ITGA8 KCNK12 LRP1 LYN MEIS1 MKKS MLPH MTMR2 MYH4 MYO1B NAV3 NFIA NFIB NLRC5 NTRK3 NYAP2 PARVA PDGFC PIK3C2B PITX3 PLD1 PLXNA4 PRKCZ PTPRG RAB13 RERE RIC1 RORB S1PR1 SLC16A13 SLC1A3 SLC9A2 SLIT3 SNED1 SORCS2 STX4 SYT1 TENM3

Column: 41598_2021_92993_MOESM3_ESM.xlsx-sTable3-Unnamed_62
Caption: for WLI included locomotion, behavior, nervous system development, neuron projection and neurogenesis (Supplementary Table **S3**)  Supplementary Table S3
Genes (50): CERS6 COL25A1 COPS4 CROCC DMC1 DNAH1 EDEM2 EFEMP1 EPHA4 EPHB2 GAP43 HDAC9 IGSF11 ITGA8 KCNJ2 KCNN4 LYN MKKS MKNK2 MMS19 MTMR2 MYO1B MYO3B NAV3 NLGN1 NLRC5 NOX4 PAK5 PARD3 PCSK5 PDILT PLPP3 PLXNA4 PRKCZ PTK7 PTPRK RAB8A ROR1 RPGR RTN4RL1 SCARB1 SLC29A3 SLIT3 STK39 STX4 STXBP5 SYNPO2 SYT1 TENM4 TGFBI

Column: 41598_2021_92993_MOESM3_ESM.xlsx-sTable3-Unnamed_63
Caption: for WLI included locomotion, behavior, nervous system development, neuron projection and neurogenesis (Supplementary Table **S3**)  Supplementary Table S3
Genes (50): CHD4 COL26A1 COQ9 CYP19A1 DNAH1 DNAH11 EEA1 EIF4G3 ESR1 FAF1 GATM HOMER1 ITGA8 KCNJ2 KIF3B MAP4K1 MKKS MTHFD1L MTMR2 MYLK3 MYOCD MYT1L NLRC5 NOS1 NTRK3 ODAM PCCA PDE4D PDLIM5 PDPK1 POU3F3 PROM1 PTK7 PTPDC1 PTPRD PTPRM RAPGEF2 RORB RXRG SCFD1 SLC35D4 SMOC1 SNX20 STX4 SUSD5 SYT1 TENM2 TENM3 TMC1 TRIP6

Column: 41598_2021_92993_MOESM3_ESM.xlsx-sTable3-Unnamed_64
Caption: for WLI included locomotion, behavior, nervous system development, neuron projection and neurogenesis (Supplementary Table **S3**)  Supplementary Table S3
Genes (51): CIDEA COL5A3 CPE DACH1 DNAJB14 DPP6 EFHD1 ELN FER FIS1 GCH1 HTRA3 ITGBL1 KIF3B LRP1 MAPK8 MSI2 MTHFS MTMR2 MYH4 MYO3B NAV3 NCS1 NPFF NTRK3 ODF2L PAK5 PDE10A PDGFC PDPK1 PIK3C2B PLXNA4 PRKCQ PTEN PTPDC1 PTPRD PTPRZ1 RAB13 RPGR RTN4RL1 S1PR1 SLC16A13 SNED1 SORCS2 STXBP5 TENM3 TENM4 TFCP2L1 TMC5 USP32 XCL1

Column: 41598_2021_92993_MOESM3_ESM.xlsx-sTable3-Unnamed_65
Caption: for WLI included locomotion, behavior, nervous system development, neuron projection and neurogenesis (Supplementary Table **S3**)  Supplementary Table S3
Genes (51): CLASP2 CRLF3 CTNNA3 DDX39B DPF3 DUSP10 EIF2AK4 EMX1 FIS1 FSHR GCNT2 IAPP KCNJ2 LRP1 MAST2 MCF2L MTMR2 MYH4 MYO10 MYO16 MYOCD NDUFV2 NEDD4L NEDD9 NRAP NUMA1 PAK5 PARD3 PCCA PDE4D PDILT PLXNA4 PRKCQ PRKCZ PTPRD PTPRG PTPRZ1 RAB8A ROR1 RXRG SCN10A SLC11A2 SLC29A3 SPPL3 STX4 SYT1 TENM4 TMC1 TMEM266 TTC8 VRK1

Column: 41598_2021_92993_MOESM3_ESM.xlsx-sTable3-Unnamed_66
Caption: for WLI included locomotion, behavior, nervous system development, neuron projection and neurogenesis (Supplementary Table **S3**)  Supplementary Table S3
Genes (47): CLCN5 CROCC CUBN DENND3 DUSP22 ENPP1 EPHA4 FLT1 FSTL4 GHR INVS LAMC1 LYN MCF2L MKKS MYO10 MYO16 MYO1B MYT1L NECAB3 NEDD9 NOX4 OPRM1 PCCA PDE10A PDE4D PDPK1 POU3F3 PRKCZ PTK7 PTPRK PTPRZ1 RAPGEF2 RB1 RS1 S1PR1 SCN1A SLC1A3 SLC30A7 SUSD5 SYN2 TGFBI TMC1 TRPM1 WWC1 ZDHHC14 ZMYM6

Column: 41598_2021_92993_MOESM3_ESM.xlsx-sTable3-Unnamed_67
Caption: for WLI included locomotion, behavior, nervous system development, neuron projection and neurogenesis (Supplementary Table **S3**)  Supplementary Table S3
Genes (45): CNKSR2 CST7 CUX1 DEPDC1B EDEM2 EDN1 EPHA4 EPHA7 FSHR GABRB1 GLRA3 IRAK4 LIN7A MAPK8 MKKS MLPH MYO16 MYOCD MYT1L NAV3 NCS1 NEDD4L NOX4 OTOF PAM PDE10A PDE11A PDLIM5 PIK3C2B PRKCQ PTK7 PTPRD PTPRM RB1 RERE SDCCAG8 SH3GL1 SLIT3 SNAP25 SYNE3 TENM3 THBS2 TMC5 TTC8 ZDHHC15

Column: 41598_2021_92993_MOESM3_ESM.xlsx-sTable3-Unnamed_68
Caption: for WLI included locomotion, behavior, nervous system development, neuron projection and neurogenesis (Supplementary Table **S3**)  Supplementary Table S3
Genes (47): COG5 CTNNA3 DAAM1 DMRT1 EDN1 EEA1 EPHB2 EPS15 FSTL4 GALNT13 GNAT2 JAK1 LPP MEOX2 MKNK2 MLPH MTMR2 MYO1B MYT1L NAV2 NBN NEBL NEGR1 NTRK3 PARD3 PARD3B PCSK5 PDE11A PDE4D PLEKHA7 PLXNA4 PRKCZ PTPRZ1 RAB13 RAF1 RERE RHOD RND2 SH3RF1 SHANK2 SNTB1 ST6GALNAC3 SYT1 TENM4 TLN2 TM9SF2 TMEM266

Column: 41598_2021_92993_MOESM3_ESM.xlsx-sTable3-Unnamed_69
Caption: for WLI included locomotion, behavior, nervous system development, neuron projection and neurogenesis (Supplementary Table **S3**)  Supplementary Table S3
Genes (45): COL26A1 DAB2IP DDX39B DNAAF1 EEA1 EFHD1 ERAP1 ESR1 FSTL5 GALNT15 GPAM KALRN LRP1 MGAT5 MTHFD1L MTMR2 MYO10 NAV2 NAV3 NCS1 NDUFS4 NECAB3 NFIA PARD3 PCCA PCDH1 PDE4D PDE5A PDE6G POU3F3 PRKCQ PTK7 RAB8A RB1 RHOD ROBO1 ROR1 SHISA6 SLC11A2 SORCS2 TCF12 TGFBI TM9SF2 TMEM135 VSIG4

Column: 41598_2021_92993_MOESM3_ESM.xlsx-sTable3-Unnamed_70
Caption: for WLI included locomotion, behavior, nervous system development, neuron projection and neurogenesis (Supplementary Table **S3**)  Supplementary Table S3
Genes (46): COQ6 DAPK1 DENND3 DNAJC1 EIF2AK4 EPHA4 ERBB4 FER FXN GALNT18 GRAMD1B KIF16B LYN MITF MTHFS MYO10 MYO1B NAV3 NCS1 NEDD4L NFIB PARVA PDE4D PDE5A PDPK1 PEAK1 PEMT PRKCQ PRKCZ PTK7 RAB14 RAF1 RAPGEF2 RERE RHOJ RPGR RPS6KA5 RTN4RL1 SLC1A3 SLC35D4 SNAP25 STX4 TCF4 THBS2 TMEM17 XCL1

Column: 41598_2021_92993_MOESM3_ESM.xlsx-sTable3-Unnamed_71
Caption: for WLI included locomotion, behavior, nervous system development, neuron projection and neurogenesis (Supplementary Table **S3**)  Supplementary Table S3
Genes (45): COX10 DARS1 DMRT1 DNM3 EPAS1 EPS15 ERN1 FIS1 GABRB1 GCH1 GRID2 KLF7 MKKS MTMR2 MYH4 MYO1B NCS1 NDUFS4 NEDD9 NEGR1 NLGN1 NLRC5 NOX4 PCSK5 PDLIM5 PDPK1 PHLPP2 PLCB1 PRKCQ PRKCZ PSTPIP1 RAF1 RERE ROR1 RRAS2 RSPO2 S1PR1 SLIT3 SNRK SPOCK1 STXBP5 TENM3 TLN2 TPCN1 TRAPPC2L

Column: 41598_2021_92993_MOESM3_ESM.xlsx-sTable3-Unnamed_72
Caption: for WLI included locomotion, behavior, nervous system development, neuron projection and neurogenesis (Supplementary Table **S3**)  Supplementary Table S3
Genes (44): CTSZ DCDC2 DMXL2 DPP10 EPHA4 ERBB4 FA2H FLT1 GAP43 GCNT2 GRM1 KMT2D MTMR2 MYH4 MYO10 NCS1 NEDD4L NEGR1 NFIB NOS1 NRXN2 NTRK3 PDE4D PDPK1 PITPNM3 PLEKHA5 PRKCQ PRKCZ PTPN20 REM2 RHOD RND2 RORB RPS6KA5 RTN4RL1 RUNX3 S1PR1 SDCCAG8 STK32B SYT1 TENM4 TNFRSF21 TRIP11 VSIG4

Column: 41598_2021_92993_MOESM3_ESM.xlsx-sTable3-Unnamed_73
Caption: for WLI included locomotion, behavior, nervous system development, neuron projection and neurogenesis (Supplementary Table **S3**)  Supplementary Table S3
Genes (44): CUBN DCTN4 DNAAF1 DPP6 EPHA7 ETS1 FAN1 FSHR GATM GDF15 HDAC9 MYO16 MYOCD NCS1 NEGR1 NLGN1 NPFF NTRK3 ODF2L PAK5 PDGFC PLEK PPM1H PRKCB PRKCZ PTK7 RASSF5 RERG RHOJ ROBO1 RTN4RL1 S1PR1 SCARB1 SDCCAG8 SLC11A2 SNRK STK39 SYT9 TCF12 TMC1 UBASH3A UCHL1 VAMP1 XCL1

Column: 41598_2021_92993_MOESM3_ESM.xlsx-sTable3-Unnamed_74
Caption: for WLI included locomotion, behavior, nervous system development, neuron projection and neurogenesis (Supplementary Table **S3**)  Supplementary Table S3
Genes (46): CUX1 DGKI DNAH8 DUSP10 EPS15 EVI5 FBN1 FSTL4 GCNT2 GOLIM4 HOMER1 LATS1 MYO1B NAV3 NOS1 NOX4 NRG3 NRXN2 NUP93 NYAP2 ODF2L OPN1MW PCCA PDILT PRKCB PRKCZ PROM1 PTK7 RAB14 RB1 RERE RHOD RPGR RRAS2 RXRG SDCCAG8 SEMA3C SLIT3 STK32B TBCK TCF4 TLN2 TRAPPC9 UNC5C VPS51 WFS1

Column: 41598_2021_92993_MOESM3_ESM.xlsx-sTable3-Unnamed_75
Caption: for WLI included locomotion, behavior, nervous system development, neuron projection and neurogenesis (Supplementary Table **S3**)  Supplementary Table S3
Genes (44): DLGAP1 DNAJB13 DYNC2H1 ERBB4 EXOC4 FGD4 FSTL5 GDF15 GRAMD1B HPCA LFNG NAV2 NCS1 NRAP NRXN2 NTRK3 NYAP2 ODF2L OPN1MW PAM PARD3 PDE10A PDPK1 PSTPIP1 PTCHD3 PTEN RAB14 RAF1 RHOD RHOJ RSPO2 S1PR1 SEMA4D SH3RF1 SLC11A2 SPAG1 STK39 TENM3 TNNI3K TPRG1L TRPM1 USH2A VTI1A ZDHHC1

Column: 41598_2021_92993_MOESM3_ESM.xlsx-sTable3-Unnamed_76
Caption: for WLI included locomotion, behavior, nervous system development, neuron projection and neurogenesis (Supplementary Table **S3**)  Supplementary Table S3
Genes (43): DAAM1 DMC1 DNAJC1 DYSF ETS1 EXOC6B FGF12 FXN GHR GRM6 IAPP LIMD1 NAV3 NEDD4L NTRK3 NUP210L NYAP2 OPRM1 PAM PARD3 PARVA PDE11A PIK3C2B PTEN PTPRA RAB3GAP2 RAF1 REM2 RHOJ ROR1 RUNX3 SCARB1 SDCCAG8 SHANK2 SLC8B1 SLIT3 TBCK TENM4 TP53RK TTC8 UTRN WDR44 ZDHHC7

Column: 41598_2021_92993_MOESM3_ESM.xlsx-sTable3-Unnamed_77
Caption: for WLI included locomotion, behavior, nervous system development, neuron projection and neurogenesis (Supplementary Table **S3**)  Supplementary Table S3
Genes (41): CYRIB DAB2IP DNAH1 DNER EDEM2 ETV6 FLT1 GABRB1 GJA4 HACD2 IL1RAPL1 LMO7 NEDD9 NLRC5 NYAP2 PAK5 PAM PARD3 PARVA PBX3 PDE4D PLXNA4 PTPN13 PTPRK RAF1 REM2 RERG RPS6KA5 RRAS2 SDCCAG8 SH3RF1 SNAP25 SPAG1 SPATA6 SRGAP3 TMC1 TNNI3K TPK1 VAMP1 ZDHHC1 ZDHHC9

Column: 41598_2021_92993_MOESM3_ESM.xlsx-sTable3-Unnamed_78
Caption: for WLI included locomotion, behavior, nervous system development, neuron projection and neurogenesis (Supplementary Table **S3**)  Supplementary Table S3
Genes (40): DAPK1 DNAH11 DNM3 ENPP1 EXOC4 FBL FLT3 GAP43 GJB3 HSPBP1 ISG15 LPAR3 NKAIN3 NTRK3 OCA2 PARD3 PARVA PCSK5 PDE5A PHLPP2 POU3F3 PTPRK PTPRM RASSF5 RERG RHOD RRAS2 RTN4RL1 SEMA3C SH3GL1 SH3RF1 SLC11A2 SPEF2 SPOCK1 SSH2 TP53RK TRAPPC9 TTLL7 VEZT ZDHHC7

Column: 41598_2021_92993_MOESM3_ESM.xlsx-sTable3-Unnamed_79
Caption: for WLI included locomotion, behavior, nervous system development, neuron projection and neurogenesis (Supplementary Table **S3**)  Supplementary Table S3
Genes (42): DARS1 DNAH6 DPP10 EPHA4 EXT1 FBN1 FSTL4 GATM GNAT2 IAPP KALRN LURAP1L NOX4 OLFM4 PAK5 PARD3B PCSK5 PDE4D PDILT PDLIM5 PDPK1 PICALM PKHD1L1 PRKCQ PTPRM PTPRN2 RB1 RHOD RHOJ S1PR1 SEMA4D SLC1A3 SLC8B1 SNRK SPATA6 STK39 SUFU SYT1 TPK1 TRPM1 VRK1 ZDHHC9

Column: 41598_2021_92993_MOESM3_ESM.xlsx-sTable3-Unnamed_80
Caption: for WLI included locomotion, behavior, nervous system development, neuron projection and neurogenesis (Supplementary Table **S3**)  Supplementary Table S3
Genes (38): DCDC2 DNAJB14 DPYD EPHB2 FA2H FGF12 FSTL5 GCNT2 GRID2 KCNH3 KIF16B MADD NTRK3 OPRM1 PAM PARVA PDGFC PDLIM5 PITX3 PLEK PLPPR1 PRKCQ PRKCZ PTPRN2 RHOD RHOJ ROR1 SCARB1 SHANK2 SLIT3 SPAG1 SPECC1 SPEF2 STX4 TCF4 TENM3 TTC8 TTLL7

Column: 41598_2021_92993_MOESM3_ESM.xlsx-sTable3-Unnamed_81
Caption: for WLI included locomotion, behavior, nervous system development, neuron projection and neurogenesis (Supplementary Table **S3**)  Supplementary Table S3
Genes (33): DCTN4 DPF3 DUSP10 ESR1 FGF13 FXN GDF15 GRM6 KCNK10 MAGI2 PAM PARD3 PBX3 PDLIM5 PDPK1 PLCB1 PLXNA4 PRKCZ RAB13 RHOJ ROR1 RPS6KA5 SDCCAG8 SIRAL1 SNAP25 SPEF2 STK32B SYNPO2 SYT1 THRB TTC8 VRK1 XRCC4

Column: 41598_2021_92993_MOESM3_ESM.xlsx-sTable3-Unnamed_82
Caption: for WLI included locomotion, behavior, nervous system development, neuron projection and neurogenesis (Supplementary Table **S3**)  Supplementary Table S3
Genes (35): DGKI DPYD DYNLL2 FAF1 FAM161B FLT1 GHR GIMD1 HDAC9 KCNQ3 LFNG MAPKAP1 PARD3 PARD3B PDE4D PDPK1 PKHD1L1 PLLP PLXNA4 POU1F1 PTK7 RAB8A RAF1 RNF144B RPS6KA5 RRAS2 SH3RF1 SPOCK1 SRGAP3 STK39 TCF12 TENM3 TIAM2 TRIP6 WRAP73

Column: 41598_2021_92993_MOESM3_ESM.xlsx-sTable3-Unnamed_83
Caption: for WLI included locomotion, behavior, nervous system development, neuron projection and neurogenesis (Supplementary Table **S3**)  Supplementary Table S3
Genes (37): CYRIB DHFR DTX1 DYSF FER FLT3 GJA4 GLUL HOMER1 KLF7 LMO7 MCC PCCA PCSK5 PEAK1 PHF2 PLD1 PLEK PLPP3 POU1F1 POU3F3 RAB14 RAPGEF2 RERE ROR1 RRAS2 SART3 SLC8B1 SNRK SSH2 SUFU SVIL TBCK TCF4 TNFRSF21 TTC8 WWC1

Column: 41598_2021_92993_MOESM3_ESM.xlsx-sTable3-Unnamed_84
Caption: for WLI included locomotion, behavior, nervous system development, neuron projection and neurogenesis (Supplementary Table **S3**)  Supplementary Table S3
Genes (35): DNAH1 DUSP10 EFEMP1 FARP1 FIS1 FSCN1 GJB3 GMEB1 HPCA LRBA MCTP1 PDE10A PDE4D PICALM PLD1 PLEKHA7 PLPPR1 PRKCZ RAF1 RHOD RPGR RSU1 SCARB1 SH3GL1 SLIT3 SNRK SPAG1 STK39 SUZ12 SYNPO2 TENM3 TNNI3K TRIO WRAP73 XCL1

Column: 41598_2021_92993_MOESM3_ESM.xlsx-sTable3-Unnamed_85
Caption: for WLI included locomotion, behavior, nervous system development, neuron projection and neurogenesis (Supplementary Table **S3**)  Supplementary Table S3
Genes (33): DNAH11 DUSP22 EIF4G3 FBL FLT1 GAB1 GNAT2 GTF2H3 HSD17B2 LATS1 MADD MLLT3 PDE11A PDGFC PITX3 PLEK PRKCZ PROM1 PTK7 RAF1 REM2 RHOJ SCN10A SCN1A SH3RF1 SPAG1 STK32B STX4 TBCK TCF4 TENM4 TP53RK TRIP11

Column: 41598_2021_92993_MOESM3_ESM.xlsx-sTable3-Unnamed_86
Caption: for WLI included locomotion, behavior, nervous system development, neuron projection and neurogenesis (Supplementary Table **S3**)  Supplementary Table S3
Genes (32): DNAJB14 EBF1 EMC2 FGD4 FSHR GABRB1 GPAM ICOS LIMD1 MAMDC2 MRAP2 NHERF2 PDE4D PDPK1 PLEKHA7 PTEN PTK7 PTPRD RERG RHOJ RRAS2 SCN1A SDCCAG8 SPEF2 STK32B STK39 SYNPO2 THRB TLN2 TMC1 TPK1 UCHL1

Column: 41598_2021_92993_MOESM3_ESM.xlsx-sTable3-Unnamed_87
Caption: for WLI included locomotion, behavior, nervous system development, neuron projection and neurogenesis (Supplementary Table **S3**)  Supplementary Table S3
Genes (31): DPYD EDN1 EMID1 FGF13 GABRB1 GABRB3 GRID2 IARS2 IDH2 LIMK1 MAPKAP1 MTMR2 PDE5A PLCG2 PRKCZ PTPRD PTPRG PTPRZ1 RHOD ROR1 RTN4RL1 SDCCAG8 SH3RF1 SRGAP3 STK39 TBCK TIAM2 TRAPPC9 TRIP6 TTLL7 UNC5C

Column: 41598_2021_92993_MOESM3_ESM.xlsx-sTable3-Unnamed_88
Caption: for WLI included locomotion, behavior, nervous system development, neuron projection and neurogenesis (Supplementary Table **S3**)  Supplementary Table S3
Genes (34): DTNB EEA1 EML6 FRYL GABRG3 GLI3 GRM6 IL1RAPL1 IQGAP2 LIPC MARCHF1 MYOCD PDPK1 PLD1 PTPDC1 PTPRK PTPRZ1 RB1 RHOJ RTN4RL1 S1PR1 SH2B2 SHANK2 SLC11A2 SSH2 STK39 TBCK TNFRSF21 TNNI3K TRPM1 TTC8 USH2A VRK1 WWC1

Column: 41598_2021_92993_MOESM3_ESM.xlsx-sTable3-Unnamed_89
Caption: for WLI included locomotion, behavior, nervous system development, neuron projection and neurogenesis (Supplementary Table **S3**)  Supplementary Table S3
Genes (32): DTX1 EIF2AK4 ENKUR FSCN1 GCNT2 GLUL HDAC9 INPP5J KCNIP1 LPAR3 MCM3AP NAPB PIK3C2B PLXNA4 PTPRD PTPRM RB1 RERE ROR1 SCARB1 SHANK2 SHISA6 SLC1A3 STK39 STRN TNNI3K TP53RK TRIO TTC8 TTI2 VEGFC XCL1

Column: 41598_2021_92993_MOESM3_ESM.xlsx-sTable3-Unnamed_90
Caption: for WLI included locomotion, behavior, nervous system development, neuron projection and neurogenesis (Supplementary Table **S3**)  Supplementary Table S3
Genes (31): DUSP10 EMC2 ENPP1 FSTL4 GHR GRB10 HOMER1 INVS KCNJ2 LRFN5 MCTP1 NCS1 PLD1 PRKCZ RAB13 RAB3GAP2 RERE ROR1 RPS6KA5 RS1 SCN1A SHISA6 SNAP25 STX4 STXBP5 TP53RK TPK1 TRIP11 UVRAG WDR1 XRCC4

Column: 41598_2021_92993_MOESM3_ESM.xlsx-sTable3-Unnamed_91
Caption: for WLI included locomotion, behavior, nervous system development, neuron projection and neurogenesis (Supplementary Table **S3**)  Supplementary Table S3
Genes (30): DUSP22 EPAS1 EPHA4 FXN GJA4 GRIK1 HPCA ISG15 KIF3B LRRN3 MLIP NEK10 PLEK RAB8A RAF1 ROR1 RORB RRAS2 SCN1A SCN2B SDCCAG8 SLCO1A2 SORCS2 SPATA6 SYNPO2 TANK TPK1 TTLL7 UCHL1 WRAP73

Column: 41598_2021_92993_MOESM3_ESM.xlsx-sTable3-Unnamed_92
Caption: for WLI included locomotion, behavior, nervous system development, neuron projection and neurogenesis (Supplementary Table **S3**)  Supplementary Table S3
Genes (29): EDEM2 EPHA4 EPHB2 GAB1 GLRA3 GRIP1 HSD17B2 JAK1 MADD MPDZ NLGN1 PRKCQ RADIL RAPGEF2 RHOD RORB RTN4RL1 SCN8A SDCCAG8 SH3GL1 SNAP25 SOS1 SPEF2 TBC1D10A TRIP6 TTLL7 UNC5C VRK1 YEATS2

Column: 41598_2021_92993_MOESM3_ESM.xlsx-sTable3-Unnamed_93
Caption: for WLI included locomotion, behavior, nervous system development, neuron projection and neurogenesis (Supplementary Table **S3**)  Supplementary Table S3
Genes (28): EDN1 EPHA7 ESR1 GABRB3 GPAM HMGB1 IAPP KALRN MAP7 MRAP2 PRKCZ RAB14 RAPGEF2 RBFOX1 RHOJ RTN4RL1 RXRG SCARB1 SDCCAG8 SGCD SH3RF1 SORD SPOCK1 STX4 TBCK TTC8 USH2A VRK1

Column: 41598_2021_92993_MOESM3_ESM.xlsx-sTable3-Unnamed_94
Caption: for WLI included locomotion, behavior, nervous system development, neuron projection and neurogenesis (Supplementary Table **S3**)  Supplementary Table S3
Genes (27): EEA1 EPS15 FAF1 GLI3 GRAMD1B ICOS IFT80 KDM5A MCTP1 MTMR2 NOS1 PTK7 RASSF5 RERE RS1 RXFP2 S1PR1 SH3GL1 SH3RF1 SLC11A2 SNRK SPAG16 SRP68 SYT1 TOM1L2 VEGFC WWC1

Column: 41598_2021_92993_MOESM3_ESM.xlsx-sTable3-Unnamed_95
Caption: for WLI included locomotion, behavior, nervous system development, neuron projection and neurogenesis (Supplementary Table **S3**)  Supplementary Table S3
Genes (29): EFHD1 ERAP1 GARIN3 GLUL GRIA2 GRIP1 IDH2 IGF1 KIF16B LACTB2 MDM4 NBAS NPFF RAB14 RB1 RND2 RXRG SCN2B SGCD SLC1A3 SLC8B1 SNTB1 SPAG1 SPAG17 SYN2 TENM3 TRIM37 WDR1 XCL1

Column: 41598_2021_92993_MOESM3_ESM.xlsx-sTable3-Unnamed_96
Caption: for WLI included locomotion, behavior, nervous system development, neuron projection and neurogenesis (Supplementary Table **S3**)  Supplementary Table S3
Genes (26): EIF2AK4 ERBB4 FBXW2 GRID2 GRIP1 HMGB1 IGSF11 IL1RAPL1 KIF26B LITAF MRAP2 NCS1 NUMA1 RAF1 REM2 ROBO1 S1PR1 SDCCAG8 SLC11A2 SLIT3 SORCS2 SPOCK1 STK32B TENM4 TIAM2 TRIP6

Column: 41598_2021_92993_MOESM3_ESM.xlsx-sTable3-Unnamed_97
Caption: for WLI included locomotion, behavior, nervous system development, neuron projection and neurogenesis (Supplementary Table **S3**)  Supplementary Table S3
Genes (25): EIF4H ERLIN1 FER GRM1 HMGB1 IFT80 IL17RA INPP5J KLF7 LONRF3 MTMR2 NECAB3 OLFM4 REM2 RHOD RPGR SART3 SH3RF1 SLC1A3 SPATA6 STK39 STRN SUFU TLN2 TTC28

Column: 41598_2021_92993_MOESM3_ESM.xlsx-sTable3-Unnamed_98
Caption: for WLI included locomotion, behavior, nervous system development, neuron projection and neurogenesis (Supplementary Table **S3**)  Supplementary Table S3
Genes (27): EMC2 ERN1 FH GRM6 IFT80 IGF1 IL24 INVS KLHL1 LPP MYL3 NIPA1 OPRM1 RERG RHOJ RSPO2 RUNX3 SCFD1 SLC11A2 SLIT3 SPEF2 STX4 SULF2 TAPT1 TM9SF2 TMC1 UBE2J1

Column: 41598_2021_92993_MOESM3_ESM.xlsx-sTable3-Unnamed_99
Caption: for WLI included locomotion, behavior, nervous system development, neuron projection and neurogenesis (Supplementary Table **S3**)  Supplementary Table S3
Genes (27): EPAS1 ETS1 FIS1 GRTP1 IGF1 IPO11 IQGAP2 ISG15 KMT2D LRP1 MYL4 NLGN1 OTUD4 RHOD RRAS2 RUNX3 SDCCAG8 SEMA3C SLC1A3 SRGAP3 STX4 STXBP5 SUSD5 TLN2 TMEM266 TMEM65 VRK1

Column: 41598_2021_92993_MOESM3_ESM.xlsx-sTable3-Unnamed_100
Caption: for WLI included locomotion, behavior, nervous system development, neuron projection and neurogenesis (Supplementary Table **S3**)  Supplementary Table S3
Genes (27): EPHA4 ETV6 FLT1 HDAC9 IQGAP2 IRS1 ITGA8 JAK1 LAMA3 LTN1 MYLK3 NOS1 PARP14 RHOJ S1PR1 SDCCAG8 SEMA4D SF3A1 SLC38A3 SPEF2 SSH2 SYNPO2 SYT1 TBCK TMEM17 TRIP6 WAC

Column: 41598_2021_92993_MOESM3_ESM.xlsx-sTable3-Unnamed_101
Caption: for WLI included locomotion, behavior, nervous system development, neuron projection and neurogenesis (Supplementary Table **S3**)  Supplementary Table S3
Genes (27): EPS15 EVI5 FSHR HOMER1 ITGA8 JDP2 JMJD1C LATS1 LYN MYO3B NPC1 PCSK5 ROR1 SCARB1 SEMA3C SHANK2 SLC1A5 SLIT3 STK39 SULF2 SYT1 TENM3 TNFRSF21 TNNI3K TPRG1L UTRN WWC1

Column: 41598_2021_92993_MOESM3_ESM.xlsx-sTable3-Unnamed_102
Caption: for WLI included locomotion, behavior, nervous system development, neuron projection and neurogenesis (Supplementary Table **S3**)  Supplementary Table S3
Genes (27): ERAP1 EXOC4 FSTL4 HPCA ITGBL1 JMJD1C KALRN KCNJ2 LFNG MAN1A1 NAPB NUMA1 PDE4D RPS6KA5 SCFD1 SEMA4D SNAP25 SPAG1 STX4 SYT1 SYT9 TENM4 TP53RK TTC8 UCHL1 VAMP1 XPO1

Column: 41598_2021_92993_MOESM3_ESM.xlsx-sTable3-Unnamed_103
Caption: for WLI included locomotion, behavior, nervous system development, neuron projection and neurogenesis (Supplementary Table **S3**)  Supplementary Table S3
Genes (25): ERBB4 EXT1 FSTL5 IAPP KCNE2 KCNJ2 KCNN4 KDM5A LHX2 MAP4K1 NCS1 NUP210L PDE6G RRAS2 SCN1A SH2B2 SPAG16 SPEF2 SYNPO2 TCF12 TLN2 TPK1 UNC5C VEZT WRAP73
